Source: Rummagene, which extracts columns of genes from supplementary tables. Genes are given as human symbols even where the study used another organism, and not in the table's order.

Genes (8): USP46, USP13, OTUB1, USP14, USP11, USP25, USP10, USP8
Column: 41420_2024_Article_2237.nxml-Table_1-DUB

Genes (7): USP11, USP25, USP10, OTUB1, USP8, USP2, USP14
Column: 41420_2024_Article_2237.nxml-Table_2-Target

Paper: PMC11576995
